Paper: PMC3484010
Source: Rummagene, which extracts columns of genes from supplementary tables. Genes are given as human symbols even where the study used another organism, and not in the table's order.

Column: 1476-511X-11-105.nxml--Gene_symbol
Caption: were individually selected for the FO-D group to show the direction of regulation (Table **4**)  Selection of inflammation and immune response related genes regulated in dyslipidemic subjects after supplementation with fish oil for twelve weeksNOS2CCR3TNFRSF18IL31RAMMP2IL8CD40IL2RBIL3RAMMP3CCL5CD97PTGDRITGALALOX5APCXCL11NKRFNFKBIL2CRLF1LITAFIRF1IFNAR1SOCS6SOCS2ADAM10ADAMTS10NOS3FLT3LGPTGER3CD99L2IL2RGCD14CKLFCD3DTNFRSF1BMS4A1ICAM3CD320CD2BP2CD7CCRL2
Genes (40): ADAM10, ADAMTS10, ALOX5AP, CCL5, CCR3, CCRL2, CD14, CD2BP2, CD320, CD3D, CD40, CD7, CD99L2, CKLF, CRLF1, CXCL11, CXCL8, FLT3LG, ICAM3, IFNAR1, IL2RB, IL2RG, IL31RA, IL3RA, IRF1, ITGAL, LITAF, MMP2, MMP3, MS4A1, NKRF, NOS2, NOS3, PTGDR, PTGER3, SOCS2, SOCS6, TNFRSF18, TNFRSF1B, TONSL
